Paper: PMC12462956
Gene lists read by software from the paper's tables and supplementary files (Rummagene). Names were converted to human gene symbols, whatever the organism studied; row order is not kept.

Column: ADVS-12-e02271-s002.xlsx-Supplementary_Table_2-Unnamed_4
Genes (29): BTLA, CCL16, IDO1, CLEC4C, CD83, PRF1, CCL17, CCL5, CD4, KLRC1, CXCL10, EGFR, CD2, PDCD1, CXCL16, CD8A, IL12RB2, VEGFA, CCL2, CD1A, ITM2C, B2M, BACH2, CMA1, IFNGR1, IFNG, HLA-E, PMCH, EVI2B

Column: ADVS-12-e02271-s002.xlsx-Supplementary_Table_2-Unnamed_5
Genes (29): LAIR2, VEGFB, CXCL13, GZMA, CD226, CD19, LAG3, TMPRSS6, CXCR3, PLAT, BANK1, HSD17B11, CD38, CCL22, CD1E, CD27, LAMP3, MS4A2, CXCL10, CD274, IFNG, VSIR, CCL3, TPO, KLRF1, HLA-A, ERBB2, TBX21, CXCR4

Column: ADVS-12-e02271-s002.xlsx-Supplementary_Table_2-Unnamed_6
Genes (25): CD14, SMAD2, THEMIS2, TAP1, TGFBR2, CD8B, KDR, HLA-C, CD209, CD160, KDM6B, CTSC, CTLA4, CD274, TPSAB1, CCL1, BLK, CXCR5, GBP2, CCND1, CD27, CCL4, BIRC5, GZMB, JAK1

Column: ADVS-12-e02271-s002.xlsx-Supplementary_Table_2-Unnamed_7
Genes (23): CCL5, IDO1, LGMN, IL3RA, CD276, CXCR1, TNFRSF9, CD28, BTLA, GLYR1, GLIPR1, CXCL10, CXCR6, CXCL2, JAK2, MEGF9, CCL13, LAPTM4B, CD244, NUCLEOLIN, STAT4, HLA-B, IFIT3

Column: ADVS-12-e02271-s002.xlsx-Supplementary_Table_2-Unnamed_8
Genes (22): IFNGR2, ICOS, PLAUR, MNDA, IRF7, HLA-C, CCL14, CCL8, HLA-DQB1, GATA3, CD8A, EPHA2, TFRC, CD274, IDO2, ISG20, CD38, CD40LG, CD79A, CXCR2, CXCL13, FN1

Column: ADVS-12-e02271-s002.xlsx-Supplementary_Table_2-Unnamed_9
Genes (23): AIM2, STAT1, CD80, TGFBR3, ICOS, HLA-E, CTLA4, IL26, IRF8, CXCL9, LAG3, IL12RB2, RNF145, TERT, CMKLR1, HIF1A, F5, HLA-DQB2, GCH1, CD79B, CCL18, NLRP12, PTGS1

Column: ADVS-12-e02271-s002.xlsx-Supplementary_Table_2-Unnamed_10
Genes (20): NETO2, SLAMF1, HAVCR2, ANGPT2, IL11RA, CCL19, HLA-DQA2, FCRL1, GNLY, CCNB1, PDCD1LG2, PADI4, HLA-F, LILRA4, MRC1, LTA, SLAMF7, CXCL9, TIGIT, MMP7

Column: ADVS-12-e02271-s002.xlsx-Supplementary_Table_2-Unnamed_11
Genes (19): KLRD1, ICAM1, CXCR6, SELL, CCL11, FCRL3, GZMB, CSF2, PHEX, PDCD1LG2, CCL21, LAG3, SART1, ADAT2, SOCS3, TNFRSF18, HLA-DQA1, ARG1, TIGIT

Column: ADVS-12-e02271-s002.xlsx-Supplementary_Table_2-Unnamed_12
Genes (17): HLA-DQA1, LAIR1, HVCN1, IRF4, IL4I1, DSE, MX2, TRANK1, FGL2, TIGIT, IFNG, CHST2, PLD4, TNFRSF25, CD70, HLA-A, CXCL9

Column: ADVS-12-e02271-s002.xlsx-Supplementary_Table_2-Unnamed_13
Genes (17): CCL8, HLA-DMA, CXCL9, TNFRSF4, CXCL10, TIGIT, HLA-DRB1, SART3, PTCRA, CTLA4, RALGPS2, ADORA2A, IL12A, MSR1, IL33, PRKCQ, TNFSF9

Column: ADVS-12-e02271-s002.xlsx-Supplementary_Table_2-Unnamed_14
Genes (14): HLA-DOB, VTCN1, HLA-E, CXCL12, FCRL5, ICOSLG, ANXA1, TNFRSF8, MAF, AIM2, CXCL11, IL12B, NFE2L3, BCL2A1

Column: ADVS-12-e02271-s002.xlsx-Supplementary_Table_2-Unnamed_15
Genes (13): IL1B, GATM, SIRPG, CXCL13, TYRP1, KIR3DL1, IDO1, CXCL10, TNFRSF9, LIMA1, TLR2, IRF1, HLA-DRB1

Column: ADVS-12-e02271-s002.xlsx-Supplementary_Table_2-Unnamed_16
Genes (12): TYR, CD38, CD86, IL1R2, LAG3, PRF1, CCL13, TNFSF14, BMPER, LPXN, PLA2G2D, HFE

Column: ADVS-12-e02271-s002.xlsx-Supplementary_Table_2-Unnamed_17
Genes (10): MGAT5, HLA-B, IL2RG, STAT1, BMP8A, ITGA2, ICOS, PDCD1, NKG7, EGR2

Column: ADVS-12-e02271-s002.xlsx-Supplementary_Table_2-Unnamed_18
Genes (10): LAIR1, PDCD1LG2, HSDL2, CCL5, PMEL, MX1, MRC1, TBX21, CXCL11, HLA-DRB5

Column: ADVS-12-e02271-s002.xlsx-Supplementary_Table_2-Unnamed_19
Genes (8): IL21R, MLANA, HTATIP2, PSMB10, HMOX1, LCK, TNFRSF8, HLA-DOA

Column: ADVS-12-e02271-s002.xlsx-Supplementary_Table_2-Unnamed_20
Genes (8): IL17B, MAGEA1, CD276, HLA-DPB1, TNFSF15, TRAF3IP3, FKBP1A, STAT1

Column: ADVS-12-e02271-s002.xlsx-Supplementary_Table_2-Unnamed_21
Genes (6): CD86, HLA-DRA, TIRAP, TNFRSF14, TNFRSF9, TIGIT

Column: ADVS-12-e02271-s002.xlsx-Supplementary_Table_2-Unnamed_22
Genes (5): ILF2, IDO2, IL33, MAL, CCR8

Column: ADVS-12-e02271-s002.xlsx-Supplementary_Table_2-Unnamed_23
Genes (5): PTGES, CX3CR1, CD276, LILRB1, LTA

Column: ADVS-12-e02271-s002.xlsx-Supplementary_Table_2-Unnamed_24
Genes (6): TNFRSF12A, CCR8, CD40, SLC35F2, DOK2, HLA-F

Column: ADVS-12-e02271-s002.xlsx-Supplementary_Table_2-Unnamed_25
Genes (6): TNFSF12, CD6, TNFRSF4, HLA-G, SCARB1, IL21R

Column: ADVS-12-e02271-s002.xlsx-Supplementary_Table_2-Unnamed_26
Genes (6): TNFSF14, CD14, CSF3, AHCYL1, HLA-DMB, PAG1

Column: ADVS-12-e02271-s002.xlsx-Supplementary_Table_2-Unnamed_27
Genes (6): SOCS2, HHLA2, LAX1, BLNK, HLA-DPA1, TNFSF4

Column: ADVS-12-e02271-s002.xlsx-Supplementary_Table_2-Unnamed_28
Genes (5): PLEK, BMP3, IFIT3, CD244, ETV7

Column: ADVS-12-e02271-s002.xlsx-Supplementary_Table_2-Unnamed_29
Genes (5): CD274, CX3CL1, PIK3CD, RETNLB, BCL2L1

Column: ADVS-12-e02271-s002.xlsx-Supplementary_Table_2-Unnamed_30
Genes (5): SLAMF1, HAVCR2, BMP5, RRAGB, IFIT2

Column: ADVS-12-e02271-s002.xlsx-Supplementary_Table_2-Unnamed_31
Genes (5): CXCR2, XCL1, ACSL4, CD27, ISG15

Column: ADVS-12-e02271-s002.xlsx-Supplementary_Table_2-Unnamed_32
Genes (5): CHRNA6, TNFRSF10D, OAS2, BTLA, GPR171

Column: ADVS-12-e02271-s002.xlsx-Supplementary_Table_2-Unnamed_33
Genes (5): REL, BMP2, XCL2, LGALS9, BATF

Column: ADVS-12-e02271-s002.xlsx-Supplementary_Table_2-Unnamed_34
Genes (5): CXCL14, OAS3, LAX1, TBX21, TMIGD2

Column: ADVS-12-e02271-s002.xlsx-Supplementary_Table_2-Unnamed_35
Genes (5): CD44, ADPRH, CCL28, CD28, CD2

Column: ADVS-12-e02271-s002.xlsx-Supplementary_Table_2-Unnamed_36
Genes (5): CD53, CD48, PPARG, CXCL3, TNFRSF4

Column: ADVS-12-e02271-s002.xlsx-Supplementary_Table_2-Unnamed_37
Genes (5): ANKRD10, BMP6, BST2, TNFRSF25, KLHL6

Column: ADVS-12-e02271-s002.xlsx-Supplementary_Table_2-Unnamed_38
Genes (5): CCL21, CD274, OAS1, CD40LG, SLAMF6

Column: ADVS-12-e02271-s002.xlsx-Supplementary_Table_2-Unnamed_39
Genes (5): CASP1, CD40, CXCL9, ADORA2A, NOX1

Column: ADVS-12-e02271-s002.xlsx-Supplementary_Table_2-Unnamed_40
Genes (5): SIT1, PLA2G2A, LY75, VTCN1, CCL23

Column: ADVS-12-e02271-s002.xlsx-Supplementary_Table_2-Unnamed_41
Genes (5): IL6, NPTN, IFIT1, CD160, TNFRSF4

Column: ADVS-12-e02271-s002.xlsx-Supplementary_Table_2-Unnamed_42
Genes (5): TNFRSF18, IFITM3, CD44, SSTR3, CD79A

Column: ADVS-12-e02271-s002.xlsx-Supplementary_Table_2-Unnamed_43
Genes (5): CD247, IL17RD, GRSF1, TNFSF18, IL1RN

Column: ADVS-12-e02271-s002.xlsx-Supplementary_Table_3-Supplementary_Table_3_Signatures_Related_to_Intrinsic_Pathways_Causing_Resistance_to_ICI
Genes (152): FOXO4, CTNNB1, SMAD4, EIF4EBP1, RELA, FGFR4, EIF4G1, BTRC, AKT1, FGF4, FGF1, FGFR1, JAK2, HDAC1, PRKAG1, PDPK1, PRKAB2, STRADA, PRKAA1, TSC1, MTOR, GAB1, ILK, FZD1, FGF3, PIK3CG, IFNGR1, PPP2CA, CCND1, FASLG, FGF7, FGF18, PDE3B, DSE, FRS2, FGF2, CAB39, CDC42, CTBP1, HLA-B, JAK1, ELK1, CCNB1, RPS6, FGF10, WNT1, HLA-E, DOK1, EIF4E, RALA, MLST8, TAB1, MAP3K7, AKT2, TYRP1, RHEB, RAC1, ITGB1, FOXO3, FRAT1, NLK, PRKAA2, MAPK3, IRS1, INS, PIK3CA, HLA-F, MYC, PRKAG2, FGF17, HLA-C, IRS2, GSK3B, ERBB2, TLE1, FGF20, INSR, NFKB1, PIK3R2, CSNK2A1, PDK2, SART1, CHUK, FGFR2, MAPK1, RALBP1, AXIN1, CREBBP, FGF9, RHOA, MAP2K1, CASP9, FGF22, FGF8, HNF1A, PIK3CB, SHC1, STAT1, TLR9, PIK3R1, FGF23, EGFR, TSC2, EEF2K, STK11, IFNG, FGF19, MLANA, PTEN, CDKN1B, SART3, PMEL, RPS6KB1, SOS1, HRAS, FGF5, TRIB3, PLD1, PIK3R4, PIK3C3, STRADB, DVL1, AIM2, HLA-A, CAB39L, EIF4B, EPHA2, BAD, MAGEA1, GRB2, PPM1A, RAF1, TYR, FGFR3, WIF1, APC, FGF6, PPARD, KL, RALGDS, B2M, THEM4, BIRC5, MGAT5, PRKAG3, TERT, IFNGR2, PRKAB1, BCAR1, NUCLEOLIN, RPTOR, KLB

Column: ADVS-12-e02271-s002.xlsx-Supplementary_Table_4-Unnamed_1; ADVS-12-e02271-s002.xlsx-Supplementary_Table_10-Unnamed_14
Genes (6): TNFAIP3, PTGES, CCL19, TRAF3IP3, ICOSLG, IL11

Column: ADVS-12-e02271-s002.xlsx-Supplementary_Table_6-Supplementary_Table_6_Prognostic_genes_from_the_meta-analysis_of_four_RNA-seq_cohorts
Genes (2212): CPPED1, CS, GHDC, DNAI2, FOXB1, TRUB2, RRM2B, CXCL2, PCP2, SIGLEC1, NKX1-1, DSC3, TBK1, DDX43, FZD3, RIN3, PBX2, SEC23B, MC2R, DRGX, FANCG, PCDHB11, JPH1, DEFB126, SPSB4, GINM1, C20orf141, GPC3, FNTB, RPS23, MORF4L2, PCYOX1L, IRX3, ZNF132, FGFR1, TEP1, IGSF23, MAGEC1, OR4F6, TSPAN18, ERCC3, SRD5A1, KCNG3, GRAP, SBK3, NUDT2, CHMP1B, ENO4, ZWINT, AKAP4, LAMB3, SCAP, SKA2, ERGIC2, ZNF385D, LMOD1, CHIT1, SIAH3, YAP1, PPIL1, SLC18A3, IL6, SLC9C2, LDLRAD2, EXTL3, CCNA1, MRPL38, DNAJB13, GNGT1, SERTM1, LRCH1, CDH23, GDF6, SHC4, PKD1L2, SLC38A7, CLEC14A, IRF8, TMA16, ABCG5, MAGEA11, SLC22A10, PDSS2, B3GNT7, LHX6, FKBPL, RASSF3, CERS3, ALPL, CYB5R2, C5, JAZF1, PPIL6, LMO7, RGS9, MEGF6, C12orf75, SEPSECS, UPRT, IGDCC4, RPP25L, TVP23B, SLC44A4, SDR42E2, CUL3, OR52E2, SLC46A3, ADAMTS2, SRGAP2B, ENPP3, MAGEA2, TEX28, GPR20, ERVMER34-1, AGMAT, PGM2L1, RHBG, LGI2, MNMIP1, BFSP1, THSD7B, CCDC28A, ATP6V1G3, PIGL, ATP2A1, CTH, MS4A13, TFAP2C, OCIAD1, REG1A, TMEM203, IFT172, ETV5, AAAS, AIMP1, DCHS1, GBP7, SERHL2, HSD17B11, PIGP, ZNF497, CTDSPL, ZNF442, HOXB6, CNGB1, RWDD1, STARD7, PF4, KLHL14, GALP, DRAXIN, SLC3A1, PACSIN3, CAGE1, LYZL4, IGF2BP1, GPR55, CHMP6, STT3B, IL21R, PLCE1, SCCPDH, ZNF547, CREBL2, ERV3-1, AKT1, GINS3, ZNF585B, CDRT4, DMRT2, MSI1, ZNF57, MUC5B, CCNDBP1, SERPINC1, TLE2, TENM1, BET1, UPK1A, ERAP2, AGXT2, ZNF773, RBAK, TBX18, SMPDL3A, EGR4, ORM1, PDCL2, TEX12, TMC5, OR4F17, DCAF8L2, EID2, CETN3, NCDN, STK24, RAB11FIP1, SHMT2, RDH8, PSMC6, IL4, OSGEP, ABCA6, CDK3, SLC22A8, WDSUB1, JAK3, TYW1B, MAF, LRRC73, L3HYPDH, FCRLA, NANOS3, PIF1, PCDHB16, MECR, CMTM8, DCAF6, CRYBA2, SPACA4, FBXO48, DLX2, RABGEF1, TINF2, RTTN, CTPS2, POU3F2, ZNF440, DEFB107B, EBI3, RHD, PITX2, FMO2, CSH2, SPEG, SAGE1, TTC21A, ZNF716, EIF3M, ARMC12, CCL1, MFGE8, DLEC1, ABCD4, LIPK, FAM209B, AMBP, ARMC3, THAP1, GPCPD1, NDUFA13, SLC15A1, SSH1, PAX2, ZNF705G, MATN1, DBF4B, SNED1, PGRMC1, DENND3, RBBP8NL, OBP2A, AKR1D1, GRP, ZNF143, LIPA, MAGEA1, TMEM177, ALDH1A1, EFCAB12, ANKRD54, CA7, PRELP, OGDH, OVOL1, ZNF726, NUP62CL, ANKUB1, DNAI1, LRRC26, NAP1L4, CCDC51, CNN1, CCDC47, ST3GAL1, TTC6, SH3TC1, IRF9, HLA-G, PDE4B, OCA2, ATL2, DYSF, CREB3L3, SPINK1, WDR4, TNXB, MYH8, N4BP3, LRRK2, XAGE5, AMPD3, HAP1, SPATA31A7, WSCD1, SELPLG, OR51E2, SST, SULT1E1, RFPL4A, KLHDC7B, ABCA10, CDC42EP1, KIAA1217, DAW1, INHBB, ZNF18, PRSS27, CFHR1, LSG1, MCC, WNT10B, ZNF419, ITPKB, FMNL3, ZIC5, DQX1, RNASE9, SLC22A1, TP53I11, RABGGTA, COPS7A, FCRL1, ARHGAP40, SOX30, FOXF2, ATP13A3, IFNG, ZNF117, DMRT3, MAN1A1, URAD, ADCY10, GPAT2, WDR73, IL17RE, IGSF10, PSEN2, C2CD2, BAIAP2L1, RSPO4, BCO2, EIF1AY, TLR10, ITPRIP, CFLAR, RASL12, HGFAC, COG6, LNX2, ZNF14, MSANTD2, CEACAM16, C5orf58, ZNF829, ANKRD34C, LPAR2, SLC6A4, HELZ2, IL31RA, TMTC4, ZSCAN25, FAM78A, CRIPT, CAV3, SCEL, ACTC1, HFE, METTL15, ZNF615, NYNRIN, RPA4, MPO, UMODL1, GPHA2, FANCE, DCAF4L2, FGFR4, LMBR1L, SLC39A14, ZNF155, SGCA, ABCD3, RRAS2, KLK7, ELOVL1, SMOC2, KCNE1, SPAG17, TNFSF9, WFDC1, ETFA, TAS1R3, ZNF565, DMRTA1, ELOVL4, RAB11FIP5, KCNH4, MEIS3, ALK, DUSP22, STXBP3, RASGRP4, MCCC2, GGT7, CNR1, GOLGA8K, VEPH1, HMSD, PATL2, NBPF6, ZNF641, POU3F1, ASH2L, PHOX2B, ENO3, HSPA4, PTGR2, ADPRHL1, LRFN3, IFNA14, FAM186B, ADCY6, STEAP4, OR6X1, SLC25A33, TEX11, WNT6, SLC47A1, MCIDAS, CYTH3, SLC30A3, OVOL2, TEX30, LRRC46, SFT2D1, RASL11A, SPATA31D4, ANKRD2, GEMIN2, GNA14, TEKT4, OOEP, NCAPG2, ADAMTSL1, DBX1, COX18, GLO1, TEX19, DLL4, TPBGL, ACTR5, MKS1, FGD5, IFNL1, LNX1, GALR2, LAT, COPS2, MOK, FCRLB, PEAR1, TRA2B, SOHLH2, NKX3-1, ZNF606, OR4A16, EIF2AK3, OR2H1, CHRDL2, SLC16A12, TIPE3, PDGFB, BTLA, VMAC, FAM228A, ZNF674, TUBAL3, SERAC1, HERPUD1, YPEL3, RBM45, PRAMEF6, ZFP64, TXNRD1, ABCB11, ZNF417, NPHP3, NFU1, CNPY2, HPCAL1, COMMD9, CIDEC, ACVR1, SETD6, SNX12, EIF2D, ARL17A, RHBDD1, MC1R, LRRC70, MAPK3, RTCB, TPCN1, GEMIN8, RBM22, ALKBH1, ZSCAN30, USP38, EPPIN, FOXE3, ARSG, INHBE, LIN28B, LRRC38, NR5A1, HTR1B, LPAR5, PTCHD3, APOL2, UBR7, NTSR1, HSBP1L1, MYF6, ZIC4, PGM5, TMEM186, ABTB1, GPR132, PMAIP1, HOOK2, TPD52L1, PRKAG3, VEGFC, HPSE, TSGA13, DCLK3, RCBTB2, TMEM185B, METTL2A, TPH1, ZNF266, MT1B, TMEM253, CXorf65, AADACL2, DRC10, HPR, NRK, LUZP4, TBC1D3F, FBXL6, TBX1, LRP3, LIMS3, NCR1, HNRNPC, YWHAG, SCIN, ITIH2, ENPP5, SKIDA1, TRAF3IP3, MIA, DUSP1, TMEM190, CFHR3, FRMD4B, F2RL3, BRF2, VSIG1, ZNF214, HIGD2B, YTHDF1, GABRR1, KLKB1, ELOVL6, ACTR10, ZNF878, GATA6, C1orf74, ZNF324, APOL3, PSORS1C2, DPYSL2, MAGED1, NOTCH4, THBS2, IDO1, ZYG11A, SCN4B, KERA, SPHK2, FANCL, FGF10, PTHLH, HSPA1B, SH3BP2, TTI2, AVPR1A, DDI1, FOXN4, C12orf56, COL27A1, LHX4, GRB10, C9orf152, SSX5, CENPO, SLCO2B1, SPTLC1, COX6A2, GANC, GNB4, CXADR, TM7SF3, PRLR, SLC34A2, USP2, CHCHD4, SYT8, SLC23A1, NPIPA7, MTHFD1, TMEM119, ADGB, DNASE1L3, ASPHD2, MBD6, CLRN3, CA14, PPP1R17, RGL4, TIA1, SLCO1C1, CCL21, CDCP2, NEDD9, TRIO, PRPF3, WDR5B, UFM1, CD1A, ALX4, KLF11, NUDT9, ITPR3, PCDHA13, ANXA13, COL12A1, CPNE3, TRIM10, RPL31, RBM3, WNT2B, PCDHB8, TRPM2, POLR3E, SLC35B2, DLK1, CDRT15, SLC3A2, CXCL1, RGS8, HLA-E, CIITA, LMCD1, BEND3, TSSK6, CACNG5, OR2A7, TMEM204, OXER1, TTLL9, ADA, PSORS1C1, PTCH2, RGS4, NPIPA5, TGM2, CATSPERG, UGGT2, CTRC, PRAMEF13, CD163L1, PGRMC2, OR10A3, FRG1, AVIL, CST1, SLC27A1, NTRK1, WDPCP, MYBPHL, PROC, SULT1C2, GPR15, AGPAT5, DCSTAMP, VWCE, HSPB3, C12orf42, LMOD2, NPBWR2, ZNF85, MEOX1, XG, CHST10, FAM78B, TICAM2, DPEP3, ZNF114, TUBA4A, AQP10, PTK2B, ALOX15B, SMDT1, ZNF273, DNAH3, ELOVL5, FAM162A, MRPL44, FRMD7, OPN1LW, RPL36A, FOXA2, UBXN2A, ACTG2, SLC6A16, ZCCHC3, ZNF548, AFMID, CAPSL, HSP90AA1, MFSD2A, RERGL, LRRC23, ZBTB38, NUP210L, MAP4K2, HBM, ZFP30, SMPX, PRAMEF12, MAFK, C6, PRAMEF4, CTSV, DKK2, KCTD17, TSNAXIP1, ELP3, KRABD4, KCNE2, GRM2, LAMC2, XDH, ZNF433, METTL17, TNFRSF11A, MYO1H, FABP1, WDR12, HSPH1, ALX1, TEX14, EFCC1, SLC12A9, KMO, LAPTM4B, IFNLR1, BHLHE41, CHAD, PAX9, ZBTB49, A4GALT, ARID3B, SLC27A4, PARP8, DACT1, AP2M1, HESX1, RCAN1, FATE1, FUT2, HTR1E, GSTA2, ZNF595, BDNF, OGFOD2, PEX11B, TCF21, ZNF185, CETP, SYK, ST3GAL4, GJB4, TENM2, VWA5B1, FBXO43, PRG4, MCHR1, RCSD1, KLHL40, ACYP1, NOS3, NUCB2, SPNS1, KCNJ14, EIF2B2, NBPF4, ZSCAN12, TP53AIP1, RAB24, SMUG1, SCN9A, DAZ1, ATG16L1, LDHB, GMNC, LYVE1, MASP1, FAM53A, CAAP1, RGS17, SPRYD4, FLT4, NLRP7, ALDH1A2, FXYD4, CTAGE9, PLEKHG4B, CADM1, INHBA, MUS81, STARD5, NPIPB9, SEC23A, GPC6, OR4F15, NOTCH3, NELFCD, ZC3H12A, KRT23, DOCK2, IGSF9, CSNK1A1, MOCS3, ERLIN2, SERPINB2, INPP5D, DZIP1L, MAGEB10, SIX6, PAX8, PPP1R27, EIF1, SLC9A4, MTX2, MYEOV, NBPF20, AMIGO3, ST6GAL1, ZNF568, TEN1, NR1H4, FREM1, CYB5D1, FBXO9, USP40, PGA5, NGFR, DDX3Y, GDPD4, TTC31, TMEM229A, ZNF324B, FDCSP, ZDHHC13, TBC1D3, NIPAL1, GOT2, GAS6, B4GALNT3, CRIPTO, MPZ, TAGLN, ADIPOQ, ITIH6, ODAM, LRIT1, DCAF5, TACR2, ACTR1B, ANAPC13, CAT, TECRL, POFUT2, VCX2, LSM6, YPEL5, BHMT2, C10orf95, EDARADD, TMEM139, ODF4, TSN, PEX3, ACAD9, TNPO1, VEZT, LRAT, ADAMTS4, GFRA3, ZKSCAN7, ANKRD65, TNNI1, DLEU7, CLEC4G, LHCGR, HOXC8, DAG1, C3orf52, TSHZ3, SOCS6, PLCD1, ZNF792, NPS, IGSF5, DNAJC24, KCNQ4, KRTAP5-9, HEMK1, CNTNAP3, PRRX2, ATP4B, CALML4, TICRR, A3GALT2, PHOSPHO1, SKOR2, C2orf76, CGNL1, SLC6A6, AASS, TRIM58, MAGEC2, ZFAND1, PRL, POU4F3, STK32A, CRELD1, RNASEL, ALOXE3, GOLGA8G, DEFB113, STK36, ATP2C2, CPXCR1, EIF2S1, ROBO4, SERPINA9, TPSB2, ABCG8, USP53, CCL19, GADD45B, GRM6, NFKBID, ATP1B4, DDX59, ZNF431, PLCG1, EBF3, CALCA, CYYR1, MAPRE1, QRICH2, GTF3C3, LCMT2, SPRTN, FERD3L, BPIFB2, ATP8B4, CALML3, GABRG3, RNF220, DEFB4A, ERCC2, PRSS53, KLHL12, PILRB, THAP11, RORC, MAP3K8, TDRD5, BBS7, PROKR1, PCDHGB3, SNX13, ZNF92, SMARCD1, SYNPO, TARM1, CYP4V2, FGG, SIGLEC8, MLN, PTRH1, GALNT6, KRABD3, NFATC2IP, AACS, CCDC3, CHAMP1, COL5A3, SPATA4, CLPS, ANO1, NEK10, RAB6C, DAZ2, RBM20, WDR55, TNNT2, SLFN5, GPRIN3, NDEL1, HSPG2, GTF2H3, ANKDD1B, MAFA, OR52H1, ITFG2, FRMD6, ANKRD7, TDP2, ERCC8, COL9A1, HOXA9, NKX2-3, ARMS2, MNX1, LRG1, REEP6, ZNF677, SLC35E1, PLGLB1, DENND2C, FFAR3, ZFP28, TRAPPC11, PLA2G2F, FZD10, PPIL3, OR5M11, SPATC1, SLC2A3, ADRA2B, LRRC18, PCK1, CTDSP2, PRAMEF7, POPDC3, PLCH1, ZNF625, DNAJC5B, PRDM6, NEK3, FBLIM1, DPPA5, CHAT, CTSH, ADCY3, LPCAT1, NEURL1B, CAV1, IPO4, TSPAN1, SLC30A8, LCN2, KRTAP5-4, MYLK2, RFPL3, TMEM129, MS4A1, APOL5, KCNH5, DAZL, SPTBN5, GXYLT2, PPP2CA, TIMMDC1, SYNE4, CDC23, SLC6A14, CDHR3, HUS1, PLA1A, PRRG4, VASH2, ELSPBP1, XRCC6, DEFB104B, RAD51D, CARTPT, PPP1R7, SIK1, SLC5A4, ZNF235, ARK2N, ZNF549, ECHDC1, TSPAN19, TSHR, GRPEL1, UGT2B15, LMO1, CIMIP2B, NME6, ABCA4, SLC7A9, ZNF226, CPZ, NCAPD3, RAB37, SARS2, TPRKB, SLC9A1, GLI1, CILP2, DAPL1, ATIC, COL24A1, TIMP4, ABCC12, ZNF587, SP4, DUSP12, EIF3E, SDK1, RTBDN, CCDC40, ALOX15, PROZ, EHHADH, TMEM98, MMD, PGCKA1, KBTBD2, TLL1, HCAR1, SCGB3A1, FMO3, ZNF222, DLST, WNT4, IL34, NHLRC3, DMRT1, CARD11, ZNF224, ZNF71, TESC, FAM216B, TIMM8A, BCL2L14, LYPD3, COL13A1, MSLN, VPS45, PPP1R15B, ZNF395, INSL5, SDR42E1, LYPLAL1, TNFAIP3, FIBIN, CASQ2, APOH, CCNO, ZIK1, UGT2B11, TMEM26, TUSC2, GYPB, RS1, P4HA3, BTBD19, CAPN10, NOL7, LIPF, SNAI3, DNAH5, GOLGA8M, TLX3, RTN4RL1, CXorf38, HIBADH, FOSL2, ARFIP2, SNTN, LBX2, CLDN19, ZSCAN5B, IL12B, ITGB6, MRPL48, GLTP, COIL, CHMP5, PAWR, NDUFV2, BSCL2, ECHDC3, ZRANB3, MED6, LONRF1, APOD, AFG3L2, PEBP4, ZNF491, ITGB5, DLD, ZNF225, TESPA1, KCNA10, ZACN, KRTAP9-3, CFHR5, COPS7B, ASAP2, VPS35, TSEN54, DUSP3, AMFR, CCDC144A, TBC1D20, HSF2BP, DDX53, YWHAZ, IL11, ZNF215, MAP6, ETAA1, B3GALT1, GART, SAMD10, TBC1D2B, CACNG1, PLIN5, TRABD2B, PAN2, GPR42, CD47, CCL18, ATF7IP2, ZC3HAV1, C1QTNF9, MECOM, OR52A1, ESR1, LGALS7, UEVLD, TRIM63, CCKBR, TRIB2, YWHAB, HSD11B2, KRTAP10-8, FGF3, KRT33B, CLEC9A, TEKT1, GFM2, HEMGN, ZNF671, GM2A, CDK5RAP1, STRAP, ZNF211, DCXR, COL16A1, TMEM44, ZKSCAN5, REM2, CRYGA, KLHL34, PDE4C, FAM184B, HDAC9, ZNF576, POMGNT2, PTGES3L, PLCG2, CD59, ZNF418, PPEF1, SPATA31A1, RPP25, UBE2Q2, TMPRSS9, ZNF616, DNAH6, PCMTD2, EIF3F, STX16, LTA, PCDHB6, DAD1, ZNF665, ASNS, DTNBP1, DPY19L3, AADAC, SLFN11, RGL2, ATP6V1E1, KNSTRN, UGT2B7, ADAT2, MIF4GD, FBLN2, NEUROD1, ACSL1, PKDCC, FAM43A, SCN5A, MMP10, MUC6, TFE3, CFAP68, ICOSLG, SLC22A9, RESP18, KRT34, ZNF335, CPM, NMD3, LGSN, TPSG1, IGFBP1, THEMIS2, ANKRD55, CCDC15, RADIL, PDE12, NPDC1, TEX29, MED7, APLP2, OR8B4, MTO1, ZNF449, TTC23, ADPRM, CPB2, DMRTB1, ZNF76, HARBI1, TMEM120B, TIMP2, STOM, AMD1, FAM90A1, PHB2, AGFG1, SLC18A1, MYPOP, CDH5, FGF21, DEFB107A, RSPH10B, GADL1, ZSCAN32, C10orf67, IL18R1, CCDC74B, CCR6, CCL25, TANGO2, AKR1C1, SLFN12L, MPHOSPH6, MLXIPL, CD36, SLC17A3, TMEM40, DHDH, CDH15, ADCY8, SMARCD2, ANKLE1, RAB2B, NDUFAF5, PDE4D, CDK2AP1, LRP10, JMJD7, BNIPL, TLR5, STOML3, KCNAB3, HNF4A, DNMT3L, PTGES, NPIPA8, FOXD4L1, ZNF304, CR1, MYOG, HES2, ITGAD, NPY, ZNF835, CLNK, TMEM143, USP50, HENMT1, BCL2L2-PABPN1, IFNGR1, LIAS, AHNAK2, ISL1, KRTAP17-1, ARL4D, SLC51A, ZNF446, PAEP, XXYLT1, ZNF3, SAA4, SERPINB9, AZI2, AIRE, ZC2HC1B, AOAH, YARS2, SLC27A2, AFAP1L1, AKIRIN2, CORIN, ALPK2, AKR1B10, HTR7, MMP1, TFDP1, PLK2, RPUSD2, HMGB3, PEX19, OTOR, PECR, DHRS7C, INVS, ENDOD1, LRFN4, OIT3, RBMX, DRC8, C20orf144, TMEM41A, CSAD, ESRRA, NHLH2, PASK, KIR2DL3, BCL2L1, CYP2C8, ACAA1, MTMR12, SLC10A6, PAQR5, EXTL1, FNDC3A, VBP1, ZNF333, TJP3, CEP44, SFN, PDCD6, DYNC2LI1, DGKA, SMN2, DDX23, FGF20, NBPF3, RHBDF2, TRPC4AP, SLC35E3, SIGLEC11, EBLN2, LALBA, ZNF543, SH2D4B, TMPO, ADAMTS17, CLDN11, GPX5, RNF213, KIR3DL1, ANKMY1, PPP1R13L, IL12RB1, ZBTB9, MAPK13, NLRP6, IL26, DOK5, VMA21, RNPS1, SHISA3, C2CD4B, PPP1R14A, UAP1L1, RASIP1, MMP12, SLC35G6, CAMP, HUNK, PROM1, DHH, FCHO2, IYD, GMIP, GDPGP1, SCML4, ZNF461, CYB561, NT5DC2, FAM9A, ABCA13, BCAR3, NTS, SCARF1, GATAD1, SLC35A1, SYNC, SEC14L2, TBXAS1, TLE1, ERAL1, BTN3A3, M1AP, ZNF347, DCAF4, ZNF77, PYCR2, GYPC, NUP210, SIGLEC10, RECK, BBC3, TST, SLC16A6, DEFB112, TSFM, EPGN, ZNF165, ANKRD62, KRT79, ACTA2, COL9A3, GOLGA8B, PKD1L1, SLC24A1, ASB2, APOL6, BPI, AMY2A, ZNF564, BPIFC, CBX3, ABHD13, TVP23C, IRF2BPL, IL27, MYCT1, LYSMD4, BCL6B, ECSIT, BTN3A2, SPDYA, OSM, ONECUT1, MYO7B, PNPLA1, AHI1, TTC16, ZNF44, XRRA1, THEM4, ZC3H11A, ZFY, PI16, AXL, STARD13, WNT10A, ZNF805, CD209, COQ3, CD177, SDR9C7, DUSP2, POU4F2, CYP4Z1, CEND1, OCM2, GHRH, RPGRIP1, MLH3, RBP5, TEKT2, SSX4B, FBXL8, NR2C1, OLIG3, CGB7, FABP6, MROH5, TRAF4, GUCA1C, ZNF470, IL5RA, CMAS, MRPS18B, KLHL29, PIK3CD, UBE2W, PHKA2, C7orf25, FOXC2, PRSS54, KAZALD1, CCDC159, NEIL2, PIGS, EPHB3, FBXL18, NPIPB8, REL, REG1B, C7, EFCAB13, ITIH3, G2E3, SLITRK4, NOX3, VHL, MAGEA2B, MCCC1, LIPT2, TRIM49, ERLEC1, SMIM15, CTHRC1, CEP41, GOLT1B, MAD2L1BP, STX12, TMEM252, DAO, SPATS1, PAM, MAP3K19, SYNM, ITIH4, DDX47, CCDC80, QSOX1, CCNH, WFDC11, HEMK2, KRTAP19-8, CCL28, TMSB15B, CDHR4, DLAT, MAB21L2, HLA-DOB, DCST2, NEDD4L, PFDN4, ANKRD66, CD83, CCPG1, GPR6, TLR7, SLC7A8, MAGEB2, CPXM2, MKNK1, CPA1, RTN2, LTK, C4A, TAF1A, DGAT1, FAM186A, PRAMEF5, EFHC1, CLEC4E, ACRV1, SCML1, CCDC54, TSPY2, CRADD, TRAPPC4, WDR72, ADAT1, FHAD1, GEMIN4, SLC2A8, OPN4, PRAMEF2, CFAP184, DPYSL5, SLC31A2, NPHP1, CALB1, TIMM21, NEK5, CALM3, PFKFB1, ICA1, ZC3H12D, RAB39A, ZNF283, TBX4, CHRNB3, ESRRB, ASB11, C1QTNF7, COX7A2L, DUS3L, TM2D2, CGB1, SCUBE2, DAZ4, ZNF227, RNF139, SLFN13, SLC36A1, BMP10, ADORA3, PROKR2, XYLB, NUP88, UBE2V1, UHRF2, ANO3, OAZ2, PLAC1, STAT2, COL9A2, EPHA4, MAMSTR, C4B, JUND, TMEM87B, SSX2B, RELT, QRFP, EIF4A1, IL17RA, ENOSF1, FLCN, TMEM123, HMCN2, OTUD6B, MED4, SPATA13, IER3, CA6, KBTBD12, HSD17B2, IRS2, FSHB, DNPH1, ZNF17, PLD2, RFX2, IFI30, S1PR2, PDGFC, CYP2R1, ALAS2, ZNF90, CLEC1A, HYOU1, WDFY4, ZNF746, FGF5, CDH24, ACER2, SRP19, RNF128, COL10A1, ALG10, LHX8, RETSAT, MBD3L2, SLC38A8, ZNF136, ZNF354B, FMO5, LGALS2, BCL2L15, CYSLTR1, SS18L2, NSFL1C, GLYAT, ABCF2, STK31, REP15, ERI2, CD27, WTIP, NUDT15, QRFPR, RPS6KA4, FZD8, IL16, IRF6, KCNMB2, MLPH, IL20RB, NEUROD4, CR1L, IGFL1, HMCN1, CTNNBIP1, AGTR2, TRMT10A, KLF5, TRIM43, HSD17B13, SIM1, BIRC2, RTN4IP1, GABRQ, ASAH1, ZNF479, POLDIP2, PRAMEF14, EFCAB9, NPC1L1, ACLY, LDHAL6B, OR6K2, MIEF2, ZNF749, CPEB2, ENTPD5, DNAAF1, OR2A42, TTC5, MYO3A, KIR3DL2, NINJ2, IQCF1, TTLL3, NDST3, PDHA2, ZNF264, GRTP1, SLC10A7, NT5C3A, IGBP1, LENEP, CSPG4, SELP, CNGA2, KLHL30, EML1, CDKN2D, GJA5, PTGIS, KLF16, WDR45B, ZBBX, SPEF2, ZDHHC3, KCNJ5, C8orf34, IDUA, ZNF93, OR4C6, DNAAF19, CARD10, SMCO3, CLDN6, MED28, OR5P2, VPS33B, NRG1, FAM81B, TIPE1, CERS4, RNF208, C19orf12, METTL22, UBC, GABRR2, PPP1R42, DPF1, RNF31, ADAR, BDH2, CDC42BPG, MED29, CDK18, PLEKHA2, TTC9B, SLC25A52, DNAH2, FXYD3, DDO, NXF2B, XRCC3, OPA3, LMOD3, ST6GALNAC2, FGF19, SIX3, RIBC2, MAPK6, CHSY3, SMYD4, KBTBD13, SNTG2, DUSP5, TUBD1, SPATA24, GOLGA6L1, GJA9, MRGPRE, C22orf31, SLC29A4, C8G, PIP5K1C, AKR1B15, CORO2A, ASIC3, ZNF573, PDCD7, MYO1E, VSIG2, ARHGEF16, ERVV-2, PTPDC1, FGL1, C19orf18, ATRIP, WFDC6, PDX1, IFNA7, MED9, GLRX2, GBA3, AOC3, EPN2, OR11H1, RUSC1, ENSA, AGFG2, OTX2, SLC28A1, RNASE1, AQP3, ADH1C, TPP1, FOXF1, TLCD2, GPR101, CYB561A3, FGD2, TRMT61B, TRPC6, CILP, TAF6, PSG1, TMC8, FER1L5, SERPINA6, ANKRD1, ATP6V1B2, RBP4, KIF18B, ACAD10, CYP20A1, WNK4, NPR3, EIF2AK2, ENPP7, UBTD2, IL22, ACOT6, TMEM150C, ALS2CL, COL2A1, CD5L, ZNF662, CSN2, SLC25A14, FNDC1, BBS1, LDLRAP1, TBX20, NARS2, ATG9B, MCM9, VSIG10, IL1B, GSDMA, ATP6V1B1, ADH7, IL6R, ETNK1, GOLGA8Q, CAPN2, KRTCAP2, ANXA11, ZBED6, SPIN2A, PTPRQ, LMF1, FIGNL1, FAM209A, DHFR, C1orf167, S100A14, DOCK8, CEL, CTXN3, HMGB1, MAP3K15, ADAMTS16, PERP, ZNF862, PIK3R5, A2ML1, LAMA3, CACNB3, ATP13A1, HYLS1, CASS4, ATG12, ITK, MIER3, PROCA1, PRKRA, ASS1, UBL7, TMEM163, DBH, JKAMP, MYL10, IFRD1, ZNF620, CLEC2A, MAN2B2, DHRS2, LGMN, SLC2A5, LINGO4, MAFF, TMED6, ANO10, IL33R, GATA4, SLC35A3, ZNF80, AMPD1, OR14L1, MAPKAPK5, HDDC3, DNAH12, CDH17, LURAP1, MCTS1, HRH2, TSGA10, OR1F1, RNF180, C10orf120, EXOC4, CIMIP2A, BOC, ATP13A2, C8orf82, EXOSC8, PMEPA1, VWA5A, ITGAX, ARHGEF38, S100A1, PGBDF, TIMM17A, CNDP2, TPSAB1, CSAG2, ZNF43, COMP, CNOT2, PRRG3, KIR2DS4, CDH19, RDH14, SCGB2A1, PKD2L2, NPIPB4, UNC45B, C4orf36, MTNR1B, LRRD1, TPCN2, TPTE2, HSPA1A, GTPBP10, TCF24, SLC5A2, TFAP2B, KIAA1614, KRT33A, NDRG1, CCT6B, LINGO2, DHRS9, IHH, MAPK15, PSG11, LRRIQ1, CGGBP1, LGALS4, ARIH2, ACTR8, ELK1, SULT1B1, IL1R1, APLNR, WFDC8, LRRC55, IL12A, GOLGA8R, ZFP36L1, DOCK6, LDHC, SCN7A, MCPH1, UCHL1, BARHL2, LGALS7B, RFPL2, IDH2, EZR, DNMT3B, NUP35, LIPJ, ZNF569, MYLK, SNTB1, CYP1B1, HOXC12, GPR180, UNC119B, ATP9B, SLC27A6, KCNMB3, NLRC5, CLMN, NLRP3, RBM44, ZNF689, COL17A1, PXDC1, KIF25, ARMCX5, UBE2N, TRIM49C, DHODH, PTPN3, SLC37A1, SLC23A3, RBM15B, AP1G2, INSRR, MCOLN3, THUMPD2, INO80E, GJB3, NOP56, EPYC, ACY3, LGALS9B, TMEM184A, TMEM121, TMEM52B, WDR19, ZNF502, SUPT4H1, KHDC1L
